Paper: PMC13807532
Gene lists read by software from the paper's tables and supplementary files (Rummagene). Names were converted to human gene symbols, whatever the organism studied; row order is not kept.

Column: v1.xml-Table_1-SYMBOL
Genes (74): ARL6IP1 GLRA1 VEGFA MFN2 WNK1 ADNP FLVCR1 MC1R SLC9A6 LRSAM1 SPTLC1 GRIN1 CYP7B1 ZFHX2 IGHMBP2 PRDM12 ATL1 EBF3 COL13A1 FITM2 DEAF1 AGL CHST14 RAI1 DNM1L SCN9A MKRN3 CRLF1 SLC11A1 MAGEL2 PPM1D TGFBR1 FGF13 DST KIF1A MPV17 NTRK1 HERC2 ELP1 GATAD2B SCN10A SETD2 TTR ABCA1 DNMT1 WASF1 TRPA1 DHPS CERT1 CACNA2D1 PRKAR1B ATL3 SPTLC2 GPHN ZSWIM6 TECPR2 TRPM3 SCN11A KCNT2 EGFR CDK5 NTRK2 HDAC4 RFC1 SHANK3 TBX1 CLCN6 NGF TRPV3 RAB7A IARS2 NPAP1 CCT5 RETREG1
